Source: Rummagene, which extracts columns of genes from supplementary tables. Genes are given as human symbols even where the study used another organism, and not in the table's order.

Genes (30): AOX1, CYGB, DHCR24, DUOX2, FOXM1, GPR156, GPX1, GPX3, GPX5, GPX6, LPO, MGST3, MPO, MPV17, NME5, NOS2, NOX5, OXR1, PNKP, PRDX2, PRNP, PTGS1, PTGS2, SGK2, SIRT2, SOD1, STK25, TPO, TXNRD1, TXNRD2
Column: 1755-1536-2-5.nxml--Protein
Caption: a real-time polymerase chain reaction (PCR) microarray panel for oxidative stress responsive genes (Table **2**)  Oxidative stress and antioxidant defense polymerase chain reaction arrayMGST3PTGS2TPOGPX5DHCR24GPX6AOX1STK25NOX5FOXM1TXNRD2CYGBOXR1SOD1MPV17GPR156DUOX2PTGS1PRDX2MPOGPX1NOS2ASIRT2NME5PRNPSGK2LPOPNKPTXNRD1GPX3

Paper: PMC2785750
